Paper: PMC8465330
Gene lists read by software from the paper's tables and supplementary files (Rummagene). Names were converted to human gene symbols, whatever the organism studied; row order is not kept.

Column: animals-11-02753.nxml--Gene
Genes (6): CD68 CXCR1 CXCR2 IL15 ITGAM RPS9
